Source: Rummagene, which extracts columns of genes from supplementary tables. Genes are given as human symbols even where the study used another organism, and not in the table's order.

Genes (342): AKT1, AKT2, AKT3, ANGPT1, ANGPT2, ANGPT4, ATF2, ATF4, ATF6B, BAD, BCL2, BCL2L1, BCL2L11, BRCA1, C8orf44-SGK3, CASP9, CCND1, CCND2, CCND3, CCNE1, CCNE2, CD19, CDC37, CDK2, CDK4, CDK6, CDKN1A, CDKN1B, CHAD, CHRM1, CHRM2, CHUK, COL1A1, COL1A2, COL2A1, COL4A1, COL4A2, COL4A3, COL4A4, COL4A5, COL4A6, COL6A1, COL6A2, COL6A3, COL6A5, COL6A6, COL9A1, COL9A2, COL9A3, COMP, CREB1, CREB3, CREB3L1, CREB3L2, CREB3L3, CREB3L4, CREB5, CRTC2, CSF1, CSF1R, CSF3, CSF3R, CSH1, CSH2, DDIT4, EFNA1, EFNA2, EFNA3, EFNA4, EFNA5, EGF, EGFR, EIF4B, EIF4E, EIF4E1B, EIF4E2, EIF4EBP1, EPHA2, EPO, EPOR, F2R, FASLG, FGF1, FGF10, FGF11, FGF12, FGF13, FGF14, FGF16, FGF17, FGF18, FGF19, FGF2, FGF20, FGF21, FGF22, FGF23, FGF3, FGF4, FGF5, FGF6, FGF7, FGF8, FGF9, FGFR1, FGFR2, FGFR3, FGFR4, FLT1, FLT4, FN1, FOXO3, G6PC1, G6PC2, G6PC3, GH1, GH2, GHR, GNB1, GNB2, GNB3, GNB4, GNB5, GNG10, GNG11, GNG12, GNG13, GNG2, GNG3, GNG4, GNG5, GNG7, GNG8, GNGT1, GNGT2, GRB2, GSK3B, GYS1, GYS2, HGF, HRAS, HSP90AA1, HSP90AB1, HSP90B1, IBSP, IFNA1, IFNA10, IFNA13, IFNA14, IFNA16, IFNA17, IFNA2, IFNA21, IFNA4, IFNA5, IFNA6, IFNA7, IFNA8, IFNAR1, IFNAR2, IFNB1, IGF1, IGF1R, IGH, IKBKB, IKBKG, IL2, IL2RA, IL2RB, IL2RG, IL3, IL3RA, IL4, IL4R, IL6, IL6R, IL7, IL7R, INS, INSR, IRS1, ITGA1, ITGA10, ITGA11, ITGA2, ITGA2B, ITGA3, ITGA4, ITGA5, ITGA6, ITGA7, ITGA8, ITGA9, ITGAV, ITGB1, ITGB3, ITGB4, ITGB5, ITGB6, ITGB7, ITGB8, JAK1, JAK2, JAK3, KDR, KIT, KITLG, KRAS, LAMA1, LAMA2, LAMA3, LAMA4, LAMA5, LAMB1, LAMB2, LAMB3, LAMB4, LAMC1, LAMC2, LAMC3, LPAR1, LPAR2, LPAR3, LPAR4, LPAR5, LPAR6, MAP2K1, MAP2K2, MAPK1, MAPK3, MCL1, MDM2, MET, MLST8, MTCP1, MTOR, MYB, MYC, NFKB1, NGF, NGFR, NOS3, NR4A1, NRAS, OSM, OSMR, PCK1, PCK2, PDGFA, PDGFB, PDGFC, PDGFD, PDGFRA, PDGFRB, PDPK1, PGF, PHLPP1, PHLPP2, PIK3AP1, PIK3CA, PIK3CB, PIK3CD, PIK3CG, PIK3R1, PIK3R2, PIK3R3, PIK3R5, PIK3R6, PKN1, PKN2, PKN3, PPP2CA, PPP2CB, PPP2R1A, PPP2R1B, PPP2R2A, PPP2R2B, PPP2R2C, PPP2R2D, PPP2R3A, PPP2R3B, PPP2R3C, PPP2R5A, PPP2R5B, PPP2R5C, PPP2R5D, PPP2R5E, PRKAA1, PRKAA2, PRKCA, PRL, PRLR, PTEN, PTK2, RAC1, RAF1, RBL2, RELA, RELN, RHEB, RPS6, RPS6KB1, RPS6KB2, RPTOR, RXRA, SGK1, SGK2, SGK3, SOS1, SOS2, SPP1, STK11, SYK, TCL1A, TCL1B, TEK, THBS1, THBS2, THBS3, THBS4, THEM4, TLR2, TLR4, TNC, TNN, TNR, TNXB, TP53, TSC1, TSC2, VEGFA, VEGFB, VEGFC, VEGFD, VTN, VWF, YWHAB, YWHAE, YWHAG, YWHAH, YWHAQ, YWHAZ
Column: MC-57-243-s001.docx-0-Supplemental_Table_1_Genes_in_the_KEGG_PI3K_AKT_signaling_pathway_1
Caption: Table S1. Genes in the KEGG PI3K/AKT signaling pathway. Table S1. Differential expression of all genes in PI3K/AKT signaling pathway  Click here for additional data file

Paper: PMC5760356
